Paper: PMC8835043
Source: Rummagene, which extracts columns of genes from supplementary tables. Genes are given as human symbols even where the study used another organism, and not in the table's order.

Column: ijms-23-01122.nxml--Calcineurin_Substrates
Caption: involved in cell cycle and apoptosis, cytoskeletal proteins, scaffold proteins, membrane channels, and receptors (**Table 1**)  Calcineurin substrates12E8ASK1AT270BADCaMKIIγc-JunCyclin D1DAXXDRP1Dynamin 1ERαGluA1KSR2MAP2MEF2AMYPT1NF1NFATC1NFATC2 *Ser215, Ser219, Ser223 in SP-2 domainSer270, Ser276, Ser278, Ser282 in SP-3 domainSer328 in KTS motifNFATC4NHE1PHF1RIIαRCAN1Tau1TFEBTRESK
Genes (17): RCAN1, MAP2, DAXX, PPP1R12A, KSR2, PHF1, JUN, KCNK18, MAP3K5, GRIA1, SLC9A1, NFATC1, NFATC4, TFEB, BAD, MEF2A, NF1
